Gene lists read by software from the paper's tables and supplementary files (Rummagene). Names were converted to human gene symbols, whatever the organism studied; row order is not kept.

Genes (369): EIF3F, ARTN, RGS19, TNFRSF11B, JAML, IBTK, SEMA3F, DDX6, SOX4, SLC25A51, PPARD, RHAG, ALS2, PAXX, TAS2R38, ASAP1, CTSK, XAF1, LRRTM3, PHACTR4, FGF6, STK3, CLN3, NRP2, CUL4B, TNF, FOXC2, RBBP8, DNAJB5, HES5, RAF1, APOBEC1, NOG, KPNA6, NSG1, DYNC2H1, GET1, NUMB, SRMS, EFEMP1, TIMM10, IL7, LANCL1, IKBKB, GRIN2D, NR2E1, ATP5F1C, C3, CARTPT, GRB2, THBS1, MEX3B, HSF5, STK38, SRCIN1, BCAN, CAMK1G, IL1B, KPNA5, WNK1, MEGF8, FFAR4, RARS2, SDC4, PFDN2, ANAPC2, HP, POU3F4, ALDH2, MCCC2, MIOX, AMBP, SEC23B, FLRT2, ITSN1, PHLDA1, MYH10, CASP9, PGLYRP4, FANCF, PSMB7, PRXL2B, RINT1, GPCPD1, MTPAP, LAMTOR1, GCAT, SCO2, IGF1, LRWD1, TRNT1, PDCD6IP, PIGN, NMUR1, DMD, PAPSS1, GRID1, ATP2C1, CDC20, NONO, AP2M1, MAP2K1, SMC1A, MCTS1, TYRO3, HPN, NOC2L, MCIDAS, ATP1A2, VIP, PGM3, GSN, FGFR2, KIF2A, PTGS1, AZU1, UQCRH, RPL38, GTF3C1, ATF3, PITRM1, EDF1, SLC9A4, TMEM178A, GAL3ST4, UBQLN1, AOPEP, NOB1, DNAJC6, TACR1, TTC7B, KRT8, PLA2G6, YBX3, SLC6A18, PTPRZ1, PAK1, ARL3, IL1R1, RTF1, TET1, NFKB1, OR10G2, ZNRF3, NDUFA2, SP100, CSNK2B, JUNB, ARHGEF5, ZNF256, CNGB1, USP2, RPGR, RAB11FIP2, MRPL48, DDX21, ASS1, AP1M1, RRN3, NDUFS8, B4GALT1, LRRN2, DEFB103A, PCP4, NFKB2, ID3, MICU3, MEOX1, PDGFD, JARID2, OR5M10, ERBB4, SLC25A43, HAND2, CCL20, NKX6-1, NODAL, EXOC7, ZC3HC1, RPRD1A, ENPEP, ECSCR, CCR10, LRP6, DAB2IP, SLF1, CD244, SIAH3, ADCY1, RNF167, RPL4, MEP1B, PLXNC1, CHRNG, RETSAT, MDM2, LOXHD1, KCNMB3, CYP2A13, JAK2, PF4V1, MAD1L1, TSPAN6, TMEM231, EMSY, ITPR2, TRAF3, VSIR, EXT1, IQGAP3, LRRC66, KIF14, ATF2, NRP1, VCAM1, CD52, LRAT, CACNG1, EXOC3L2, TDRD12, TBX1, DSC2, GPHRA, RAB7B, SLC44A5, IGF2, TH, TMEM14C, SGF29, BBS9, SOX2, MAT2A, KRAS, MRPL58, SDHAF2, PCYOX1, ATG7, PLA2G10, RAB11FIP5, ERCC3, ADRA1A, AQP3, NLRC4, PMP22, UBB, DUSP26, CLDN9, PDPK1, AJUBA, PTK2B, DNAJC10, ALDH5A1, SYT13, CTR9, CHRNA3, ELMOD3, LRP5, CX3CL1, IREB2, MMS22L, UBE2T, BMPR1A, BCL11A, SKP2, ZIK1, MAP1B, RAB3IL1, COPG2, AQP9, FRG1, KCNN4, SRSF7, ELK1, SLC22A6, PHOX2A, CREB3, MYSM1, CCL22, PRKAB2, HDAC2, F2, MAP3K3, TNK1, SRI, H3-3A, CD207, MOGS, YWHAQ, COL5A2, ATF7IP, RPL13A, SYNE3, A2ML1, PKD1L1, EIF3E, TIMP3, RNF2, YWHAG, SNCA, FZD2, SYTL4, ANTXR1, POR, TUBA1A, DAO, EPS8, MEF2C, PGPEP1L, TAB2, NR1H3, ARF6, MYBPC1, CABP1, SDCCAG8, HLA-A, AP1G1, DLG3, DMRT1, STAB2, RIN1, ILK, HIF1A, FGF4, VIL1, SARS2, KRT18, PIK3CG, ZP3, CELA1, DEFA1, OGG1, MPHOSPH9, PPARG, EGF, ZNF732, NPC1, PDLIM5, CD40LG, PROS1, TENM4, CLASRP, NDUFAF1, PDLIM3, CSNK2A2, ACTN1, ESYT2, CHRNB3, RNF216, SPO11, MED30, MARVELD2, ISL1, NLRP3, CCT8L2, ADD3, THEM4, TAC1, OR5D16, E2F1, ACOT12, TNFRSF1A, ARRB2, ITGB1, OLIG2, AFG3L2, GCNT3, C5, NUDT16, RAB1B
Column: pone.0200003.s006.txt--Unnamed_440

Genes (369): NEXN, ARHGDIA, OXSR1, TSPAN10, SLC30A7, MYO6, LZTS2, AKR1A1, SFRP1, MC1R, DPP4, RIMS1, HOXA7, UBE3A, XIAP, PACRG, PAN3, NPSR1, GHSR, SHTN1, AK2, NAPRT, SMAD5, TRIM5, AKT1, MRPS12, SIRPG, ALDH9A1, DBH, GLRA2, CAV1, VAV1, NMNAT1, TSPY8, HILPDA, EDNRA, ANAPC11, AIP, KCNE1, C1GALT1, TFAP2B, RPL7A, RPL3, TCF3, PLA2G10, P2RX2, RC3H1, CKB, CABP4, SLC8A1, CTSS, S100B, E2F2, ACSL3, EEF2K, KIF5B, TAS2R50, PRPF31, HTT, PTGS2, WNT3A, WBP11, EDN2, RPS7, PIK3CB, CERS5, CLEC4G, SCAP, MTR, CCL20, ZNF281, SNX3, GIGYF2, IL10, GSDME, UBN1, SPHK1, OR8B3, APOE, MED27, SLC2A14, ATP6V1C2, DDX4, PRMT1, DLL1, CALR, GLT8D1, SLIT2, DAPK2, CIDEB, ANO1, RAB10, TACC1, MUL1, XRCC4, CELA3B, TUBA1A, RIC3, FLNA, PRLR, ADCY5, SSTR3, AP2B1, DCN, C1QL4, EP300, GPR183, KLRC4-KLRK1, MAPK8IP3, KASH5, HMOX1, IFIT1, IL13RA2, SYTL1, RPS27A, MST1R, ANAPC1, MICU1, TRAPPC4, PSTPIP1, ACSM6, CD34, SLC25A5, SYT5, KCNA5, SMPD1, SLC26A3, SVIL, ARPC4, CCNK, TNFRSF9, DDOST, CD14, RPS20, OR5W2, CDC25B, CLCC1, MFF, MTOR, CRYL1, ACO2, PPIP5K2, CAMP, SHANK3, PDCD6IP, SEL1L, CHRDL2, HSPH1, SIRT4, IFNA4, DNAI2, SNAI1, ATP6V1C1, MAPK1, SMAD1, FZD8, GLRB, SEMA4D, LDLRAP1, CUL4A, TIMM13, OR14I1, LPCAT1, TRDN, CCND1, RFTN2, ITPKB, CD1C, MAP3K9, CFLAR, NKX2-8, FOXB1, MPIG6B, OR1D5, EPHB3, NUCB1, VPS11, TBL1X, ARHGEF15, ELMO2, GLUD1, SLC6A11, NRG2, TESMIN, ADNP, ZNF675, COX6C, RNF187, KDELR3, SKP1, CCL22, CD28, UBE2K, HRG, PLXNB1, GLI1, HDAC1, IFNB1, RAC3, CXXC1, XRCC6, LRP6, FOXP1, HRH2, PCSK6, ATP5PD, SLC26A5, PEA15, CYP2F1, EHD4, MAD2L1, TRIM4, CTNND1, TBX15, KLK8, PLAU, LOX, RPS6KA3, PTPRC, DDX52, PRKAR1A, BAZ1A, CCR7, MAPK7, RPS13, ZBED3, TNFRSF13C, RAB14, AREG, UBA3, UNG, STK3, GLRX5, ACTN2, DCTN2, TFAP2A, TRIP11, S1PR3, ARF6, CCL26, PRAMEF2, TNF, BNIP3, TUT4, UBA2, SEMA3E, MLC1, CAMK2A, COQ4, TRIB2, REV1, WNT1, SMN2, STAG1, GRIN1, SOS1, SSBP3, VNN1, SPHK2, GRB2, RBM10, IL2RB, NRAS, AKR1B1, RHOA, CNP, BBS1, LPIN1, MYO18B, ASIC5, SMARCB1, SCN5A, SHISA8, NBAS, KIF5A, FLVCR1, FZR1, CASQ2, CD244, DHFR, YES1, POU4F1, ICAM1, RAD51C, DDR1, IL5RA, CSRP2, GAS2, ARPC3, H3C7, PPP1R3E, PDK1, ZNF354B, FKBP1A, TACR1, POLR3D, DNAAF19, NDC80, CLN8, ABCA3, TRPM1, NR2E1, UBE2C, PTPRB, BAK1, MRPS21, OR6A2, CDKN1B, PDCL3, BMPR1A, EZR, SLC22A5, HMGCR, ABCA13, NCK1, RAB11B, PDXP, CACNG2, AURKC, MGARP, CCR1, PKM, ASB13, UQCRFS1, ARHGAP32, ETFB, LRTM1, BLK, RORB, PDGFRA, DUSP5, GTF2F1, CDC5L, NR4A1, AGXT, GRIN2A, MTERF4, SRRM1, VIL1, TUBGCP3, EGLN1, TOR1AIP2, TFAP2C, EXOSC3, HDAC6, TLR1, PSME1, WNT5A, RFX7, LHCGR, PDZD7, HBB, SMAD6, NONO, AGO3, DIS3L2, CEP126, SMO, PON1, DNMT1, TBK1, NFKBIA, CCR9, FN1, PSMD5, POC1A, MRM1, BRSK2, MBIP
Column: pone.0200003.s006.txt--Unnamed_441

Genes (374): E4F1, SYT9, TAF12, NCOA1, STUB1, KCNH2, P2RX1, MAP7D3, GNG13, LCP1, C1QTNF1, CDK19, TWIST1, UBQLN1, MAPK8IP1, RFC1, SYNGAP1, SSH1, IFNA13, RPS23, PRDM1, USP49, RAF1, IL4, KDM6B, SLC8A3, MT2A, NUP205, GPD1, PSMB5, KIF26A, MYOG, PTPN11, RTP2, ARC, AXIN2, SOCS1, CHRNA10, SPI1, PTTG1, WAS, FGF23, KIR2DL1, L2HGDH, ENTPD2, PREX2, BMPR1A, GPR151, BARD1, STT3B, MMP28, STMN2, HOXB4, ATP6V0A4, EGLN2, RHOA, ELP3, ZNF207, NPM2, CXCL12, MYLK2, EFEMP1, DCLRE1C, AKR1C3, EIF3M, CYP4F2, AAAS, SEMA3C, MZT2B, RGS4, LHX3, LAMTOR3, TBC1D14, DEPDC1, ABCA4, STRC, PYDC1, PRDM2, MYL1, IGFBP2, CARMIL2, SP8, DCAF10, DPCD, TIE1, EVI5L, BIRC3, WFS1, OLFM2, ACTR3, DNAJC10, LACRT, CD96, SYCP2, OPRM1, STX18, NALCN, CEP57, ICAM1, ADAMTS5, RDX, CLASP2, NTN1, TTLL6, PEBP1, PHKG2, TRPC4, WNT5B, NAT8, HSPA2, MEIOB, EIF2D, ALX4, GALR2, RPS4X, TLR1, LEF1, ARRB2, CASP8AP2, CCL24, FBLN1, RPH3AL, EXOSC3, AKR1A1, TAS2R13, PINK1, COMP, BLOC1S4, DNMT1, GOLPH3, CD27, PRKAR2A, GNL3L, MAP4K1, RPGR, CD44, TNPO1, FUT9, KCNK4, ARPC1B, NEFL, PSMD10, ADGRV1, KRT15, CDC42EP4, SEPSECS, FZR1, OR4F29, HLA-DPA1, CASP2, PGLYRP3, HVCN1, CHST6, SMAD5, INO80C, DEDD2, DBH, CRK, AVP, TAS2R7, GNPDA1, ETNK1, CAT, GRM1, SPAG17, CLOCK, KDM5D, MAL2, SUPV3L1, MRPS18A, FFAR2, NLK, PARD3, SLC2A4, FZD8, VKORC1, NME4, SERPINB4, ABL1, HLA-DQB2, IL6, THG1L, CLASP1, PARM1, LIPK, LRRC55, IRAK1, GTF2H2C_2, HCFC1, IL12RB1, NUMB, DNAJC1, FOXO3, MRPS7, SALL1, CHRNB4, SPDEF, ZP1, BCL2L12, ANO2, PRPF40A, DDX4, NFE2L2, BRSK2, GALNT18, BPTF, DGCR8, RELT, ADAM11, ITGAL, BMP2, DIAPH3, DAXX, NEK2, IP6K3, HSPG2, POLR2H, SCRIB, SPAST, IFNA1, STAM2, TAC1, CDH2, CUBN, SLC18A1, TDRKH, GDNF, PDE6A, AP2S1, KNDC1, XBP1, FADD, NPSR1, GPR37L1, KTN1, CA2, INPP4B, NLGN2, IL5RA, CSRP3, PSMA1, IMPDH2, AURKA, OR52K2, SOS1, FZD3, DEFB103B, ADCY1, SYT15, TYMS, YBX1, SHANK2, CNOT4, TET1, NFKBIA, INPP5F, GNB3, SVIL, PEX3, LRRK2, HEXA, CCDC63, CATSPER2, PRODH, WNT3A, LAMTOR4, PLCD1, TAOK3, PNPLA7, H3C7, H2BC18, PIP4P1, AKR1C4, SRPRB, SLC6A16, FBXO24, OR8H2, ZNF730, TMEM63B, MTMR6, MNAT1, CCL20, RFPL4A, RBM39, ENPP7, AVPR2, PMPCB, GLP2R, CNIH2, RRAGB, DMTN, NFKBIB, EGFR, MMD2, CDC42EP1, SCN3B, TNFRSF1A, NDUFS6, CDH13, NR1H4, INS, AKT2, LCE1F, BAMBI, CHI3L1, SETD7, CNEP1R1, PPP1R2B, AKAP13, BCL2L11, TCP1, HIF3A, SEMA3A, FAAH2, NKX2-2, UBE2A, TUBB4A, MECOM, KLF7, MAFG, TBK1, CCDC88A, SPICE1, HMGB2, ZNF366, VAT1L, VCAM1, AK1, TNF, PAK3, GBP1, UBA5, CYP2R1, PRKDC, FPGS, SPHK2, LITAF, ITGA8, GADD45B, VASN, MCUR1, CD84, RPL17, PSEN1, FASLG, PTN, SLC33A2, NLGN1, BCCIP, CD74, SUFU, EPHB2, DLG5, BRAF, RPS27A, CBFA2T3, MIXL1, PLSCR4, APOE, NDEL1, DRD2, XK, NRG1, DCT, BAX, CDH6, ATP6V0E2, IL13RA2, IKBKE, CNGB1, GFI1B, C4B, TIA1, MAP2K1
Column: pone.0200003.s006.txt--Unnamed_442

Genes (369): IPO9, ALG8, TMSB4X, CNTNAP2, GLI3, LRIG3, PALD1, HSF1, CFAP46, EHD4, FLVCR1, LSM14A, SLC4A1, TBCD, CENPE, HMGCR, CFAP54, KCNE1, DPYSL2, JAK1, HACD4, CAND2, RAB17, JAM2, LPCAT3, MRPS28, PGM5, SLC11A1, GNRH1, CBX5, PRKX, ACE2, EPB41L5, LGALS9, CHSY1, CALCOCO2, PRKCZ, ASIC3, GTF2E2, SLC16A6, BEST1, GSAP, DEFB132, MED1, FOXP3, DLX3, OR56B1, APEX2, TCF4, VLDLR, HLA-G, OR9G4, IRF7, MFGE8, GLUL, WWC1, NKX3-1, UBE2J1, TDRD1, ANXA7, HLA-DRB5, CLDN16, P2RX7, PTHLH, LRRC4C, RFXAP, CYP26A1, KCNIP3, FGB, CPB2, NR1H4, TTPA, CNTRL, RAB20, SERPING1, SLC27A4, MALT1, MYBPC3, TTLL3, DENND2B, TFE3, ARF4, DNTTIP1, RIC8B, SPRY2, PRKCD, NEK5, STAT4, DNAAF5, SNUPN, IL18, TPR, RAP2B, GPR55, DDX27, WDPCP, GTF2I, MAPK3, SLC35B4, MAP3K4, KHSRP, FOXL1, EP400, DAOA, ANKS1A, IL10, RANBP9, RERE, TNFRSF1B, TRPC5, PHOSPHO2-KLHL23, NCKAP1L, KLC4, OR8H3, IFNA21, PIK3C3, DIRAS3, MTRF1, BRAF, VRK3, SLC22A2, CHRM3, ICAM1, BCL6, UHMK1, LTBR, COXFA4, BTN3A2, FKBP6, KLF15, AVPR1A, MYO1C, BCL2L2, SAG, FEZ1, TRAP1, RRP8, SLC3A2, ADCYAP1R1, HMGB1, CLCNKB, TRIM6, LEF1, MBTPS2, PPIP5K1, TRAF7, COA3, TRPV4, TCERG1, KCNU1, TAPT1, PCK1, GRID2, CELSR2, ABR, PPP1R1B, FKBP9, HNRNPUL1, TBL1X, CST11, AP3B2, BMP2, RNLS, HAPLN1, PRKRA, GUCA1C, GPI, NEURL1, SRC, ZFYVE27, DPH6, CALM1, ERO1A, CUX2, SNCA, CNPPD1, DAPK2, KIT, MYOC, CYFIP1, H2BC12, VPS37C, HIF1A, CPA3, OR8J2, FLAD1, CD2AP, PIK3R4, PAWR, SYNE2, ALB, TAF4, SMURF1, SOX8, PLCG2, DDX11, HMOX2, COASY, MSN, ARFGEF2, EZH2, RUVBL1, AIF1L, STAG2, DMBT1, CTSW, SEMA5A, TLK1, ARHGAP8, SRF, OR13C4, LAMTOR3, MAP3K10, PMEPA1, CBX8, PTPRA, CXCL1, VAV1, SEMA4A, NECTIN3, SYT3, TUBB4A, ERBB2, STAT1, VIL1, IL12B, IL6, CXCL12, MYO5A, ERRFI1, TRIM28, SFRP1, ABCC5, FER, SERPINA7, GRPR, H2BC9, ADD3, ACTB, RBP4, GLMN, AKR1C3, MXI1, KIF20A, CIMAP3, GLRX5, OTX1, RAB33B, IFT172, HGF, COCH, UGT2B15, F11, SCNN1G, FBXO31, TBX1, CACHD1, CDK13, ACSF3, COA4, MAPK8IP2, KPNA3, STEAP3, IKBKB, RBM20, LRRC4, LPO, SMARCD2, CD320, TAF5L, RPS4Y1, DCTN2, BNIP1, LRP2, IL23A, EXOC1, VCL, BTG1, PJVK, PMPCA, BRD4, MSTN, ARHGAP20, P2RY14, CALM3, KIAA1549L, COPA, KLF6, SP1, HLA-B, MTSS1, CD2, EP300, BICD2, CNFN, RGPD6, APOH, TRIM62, MYO10, IFT122, VPS25, ANOS1, GALM, NFKBIE, CTCF, RAB30, GIPR, GJA5, IQGAP1, SLITRK6, CITED1, GALNTL5, CLEC5A, ISL1, RPRD1A, MAP3K14, SPC24, FBXW5, TRIB1, OTULIN, SLC6A3, NFE2L2, UCP2, SPMAP2, BMF, GSK3B, ETF1, SSTR2, AGO2, POR, PDZD11, OR1A2, NR2F2, RPS6KA2, NR1H3, NDUFA1, SYTL2, AKR1B1, NCOA6, ATP6V1C1, APBA3, KIF22, BICD1, EFCAB10, CACNB2, LCTL, SREBF1, TMOD2, TMPRSS4, RPL36, TP73, PPP1R9A, PLA2G4D, FOXA2, UBA52, EGLN2, NSD3, CARD8, RPL12, HMGCS2, CYP2B6, PTPN22, CYP3A43, AGR2, XDH, GRIN3B, MTMR7, INCA1, PACSIN3
Column: pone.0200003.s006.txt--Unnamed_443

Genes (370): LARS1, TAGLN2, ATG5, MX2, SLC23A2, MLYCD, BHLHA9, HAX1, ZNF268, MAP4K2, SERPINE3, RBM14, TLR3, MCM5, TFRC, ABR, GSTM2, SP3, CHID1, UBASH3B, OR5M11, CLEC5A, LATS1, COX17, CTNS, DNAJC24, CALM2, UCN, CCNB1, SEMA6D, PPIL2, UNCX, PPP2R5C, SEMA7A, DDX3X, DOCK6, STX17, GHITM, SNRPB, PLD6, ORC5, RORB, SPTAN1, AJUBA, FGF16, PPARGC1A, ADGRB3, DEFA3, CDK5RAP1, ITPR2, POLR3D, ETV1, RHOB, CA6, CPT1A, TFAP2A, SLC46A2, TXK, QKI, CHMP4C, CRMP1, MIEF1, POLR2F, FKBP15, SYK, YY2, TPR, SPATA31A6, DCN, RNF180, SRF, NRAS, GPR65, LDB1, CTSB, RPL18, GPC4, HIC1, CCNO, NDUFS1, OR4N4, CEBPA, RPS6KC1, NLGN3, P2RX4, NUP214, VSIG4, ARID3A, P2RX7, FOXF1, SMO, PSMD13, ATP7B, IL1R1, EIF3H, MAP1LC3A, ACTB, NR1D2, HLA-DRB1, TAS2R7, UBB, SCAP, CDK2, TRPC4, HACD3, CHD6, INPP5E, UCHL1, ZNF3, LAMTOR5, PTPRU, EIF4EBP3, PDGFC, NRSN1, F2RL3, CDH2, ZNF679, EXOSC3, RPA2, SLC36A3, CDIP1, UMOD, SLC11A1, MED1, KDR, CERKL, CKAP4, CIB1, GRHL3, HOXA9, LSM6, OR5T3, APOB, PLSCR3, MAPK11, TRIM25, AGPAT5, ZWILCH, KCNJ13, CDC37L1, GNPTAB, DLX3, ZC3HAV1, NPR1, ARAP1, RTP1, HTR2C, PAX7, MTCL2, BLK, SREBF2, GLI1, FSTL3, YARS1, GLS, DRD1, KLHL15, MED27, DEPDC7, PPP3CB, KDM2A, LRWD1, PRDM4, TERF1, MEN1, H3C6, CLVS1, KCNQ2, ILDR1, TRAF6, BAK1, BMP4, PGK1, GRK1, SMARCA1, CSNK1A1L, PTPRQ, ARG2, PPARA, DIP2A, TRAF2, CCR7, CYP1A1, ALG12, IGF2BP2, USP27X, HSPA2, CDC42BPA, AURKA, FN1, TUBB8, SLC66A1, OR10AG1, CDYL, TUBGCP4, TGFB2, SIDT2, HHEX, RYR1, RAB27B, LRP1, NR2F2, SPSB1, HRH1, TNNT2, WASL, GDPD5, GATA3, TNFSF4, KCNT1, TEC, CNTFR, APBB1, TADA3, NEK1, PPP1R42, SETD2, USF1, CEP152, RACGAP1, IL2RB, DHFR2, RGS18, RAB5A, OR1L3, ZFHX3, DAZAP2, NRN1L, LRRC8B, PICK1, HERC4, TFPI2, CLASP1, ELL3, MIER1, DKK1, GRIN3A, IL1B, ZFPM1, POLR3H, CCL5, SFRP1, ANXA8, MAP4K4, ATPAF2, HMSD, AQP1, ADCY3, LINGO2, MBOAT1, MATR3, MRPL55, TUBD1, DNAI1, OSR1, MAP3K7, CSF1R, NRG3, COL4A2, HTT, NEDD8, MYBPC3, ASS1, TYMP, MEF2C, RYR2, FASLG, AMN, BRIX1, CD24, STX1A, CACNG6, PILRB, BCAR1, ADAR, RELN, CD4, FPR2, KIF14, TBR1, CGNL1, PKMYT1, SCN2A, ITGB1, MEIS2, PSMD14, PAFAH1B1, FA2H, TLR5, GRIP1, HIF1AN, BMPR1A, ST6GALNAC5, TDRD12, DNM2, SPICE1, TPCN1, TMUB1, THRA, YIPF1, IL4R, SMAD4, ARFGAP1, CFAP46, GP1BA, TIGIT, ZDHHC21, MMAA, ROBO2, MGST2, DHRS3, TRAF3IP2, CILK1, HMGA2, GBA1, SLC25A2, DDX1, KATNA1, CACNA1E, CELSR3, SNX4, PAM, PANK2, TRIM16, PLA2G2E, MAGEA3, MAPK3, PLA2R1, NOTCH2, COG3, MTMR4, NPNT, TULP3, MYOC, JUN, ENTPD4, RFPL1, TRIM4, DYNLT4, HSD17B1, SOX8, ERGIC1, TNFAIP6, EHMT2, SYNGAP1, RAD9A, OSBPL8, ANAPC10, C2CD4B, WASHC1, IL1RN, CTTN, APC, VIL1, CEBPB, POU3F2, NUDT7, ATF4, ELANE, NOL3, CASC3, KCNJ2, MFNG, CCN2, CCL7, PIK3CG, GTF2H2, ATAD2B, TMOD4, IL33R
Column: pone.0200003.s006.txt--Unnamed_444

Genes (371): MSX2, ITPKA, ATP2A2, BRSK2, GALNT7, CDK9, ELAPOR1, ADGRG1, FAS, GATA4, NRSN2, ADAMTS7, ACKR3, GATAD2B, FYN, TNFAIP3, SERPINA1, TNFRSF18, ARHGAP29, TRPV2, FGD6, FOXI1, LRRC15, FOXA1, CACNA1S, AGTR2, EMP2, SLC18A1, MAP2K7, SOX11, PRM1, PACSIN2, DOCK4, TIAM1, DNAJA1, PRKD1, PSMA7, KLHL10, RNF6, NTRK2, ZFP36, SYT5, CRHBP, TP53INP2, CDK5RAP1, SYNM, MMP15, TLR6, SCARB1, SPRED1, SUB1, VTI1A, MCU, UTP20, MYBPC1, CCL2, NHLRC1, NUDT18, PACRG, HS6ST2, DEDD, OR5T1, MKKS, TMOD4, CHD7, UNC13B, CLASP1, VPS37A, CDC37, SETX, LCP2, FAM20A, TXNRD1, MTA2, MAVS, IFNA13, NOXO1, OAS2, PIP5K1A, CX3CR1, SLC30A6, MYLK3, KRTAP6-3, LINGO2, HACD3, IDI2, TRIM27, NAXE, JAK2, LRTOMT, PRKAG2, FZD1, RING1, NF1, LTA4H, CPS1, MOG, PIP4K2A, SCNN1B, UPRT, ACTN2, SCG5, APOD, PSMD6, THBS1, ADAM17, HDAC9, PPARG, FAM89B, FBLN5, ADCY4, IKBKB, B3GNT4, ABCC1, RAP2C, ARSH, USP12, PRDX4, NARS1, INS, CD74, HOXB6, GATA1, MYO7A, HEYL, RAD50, SLC38A6, ZNF335, RGS6, PDGFRA, SFRP2, ACVR2B, GPRC6A, SLC10A6, ACSM3, TC2N, DOC2A, NLGN3, NEK6, NDUFA8, KRT14, PMS2, SLC1A2, SHC2, SRPX2, EOMES, MRGPRF, HAND2, ZEB2, GGTA1, ACAP2, ADD2, TRIB3, SPINK2, PSMA5, SYT7, BTRC, DDX3Y, CYP2D6, SPATA6, OR6C2, PLAAT5, XCL1, IFNL2, NBPF3, GABRA5, OR9Q1, ELF4, IQGAP1, LMBRD1, CADM3, BDNF, EPGN, GDF6, SLC17A4, FGA, SOCS4, POU4F2, GPR34, ADCY2, APOE, GLI3, NUP88, CCNO, E2F8, PXK, BMP2, CDCA3, HMGB2, HMGA1, SNTB1, IGF2, ACOX1, ARG1, LRRK2, TTC28, PPIL2, UBC, GALT, CALM3, SPIRE2, PAX7, SLC35D1, PLD1, ARFGAP3, CADPS2, RPS14, BPIFA1, HNRNPH2, CDK5RAP2, TNFRSF1A, ERCC2, YWHAE, NCOA2, ALDH1A2, CD8B, PSEN1, AHCY, MDFI, CD9, NT5E, TRIM7, ARR3, ABL2, IDI1, VDR, BAX, CR1, XIAP, CCDC47, HORMAD1, TP53RK, ITGA2, NDUFC2-KCTD14, SHROOM2, THEMIS, FOLR2, AKAP9, LAMTOR4, RRM2, ATP2B2, KIAA0319, ATP6V0C, SQSTM1, SRC, DNAL4, DOK2, DDHD1, SLC66A3, VEGFB, PSMB5, CTTNBP2, KCNJ10, POLR2A, COX14, NRG4, THRA, TTC5, LATS2, PRAMEF9, DIAPH1, MECP2, TRPA1, SORT1, CACNG3, RNF34, PSMD4, GNB3, SOX18, CEP250, RAF1, TMEM102, NELL2, TRIM9, TSGA13, VPS25, SNX9, KANK1, PRKRA, MOXD1, MRC1, CDH2, PALB2, RRP36, PHPT1, VIM, NEDD4, TGFBR1, TIMELESS, KIFAP3, DPF1, ZZZ3, IL22RA2, YES1, TESK2, SMAD2, PALMD, FKBP6, ESR1, WDR7, GJA8, HTR2C, SLC6A17, MIGA2, PPP1R12A, PIP4P1, FSHR, ADD3, IGF2BP1, KIRREL1, PKP2, KLHL25, CETN2, ABCF2, STRAP, RHOC, SLF1, CARD11, PCGF2, KCNN2, ITGB1BP1, EMX1, RANBP9, ANK3, PSMD14, KLHL20, EPHA2, BCL2, PKIA, CDS2, PEX13, BGLAP, DAB2, FOLR1, MYB, E2F3, ADRA1A, CHAC2, TVP23A, MRPS11, NMUR2, MCOLN3, TSHR, CCL5, CNTN4, COA6, COMP, TAOK2, COL11A1, OTC, RAMP2, HEY2, SNX8, ALCAM, CIMAP3, EN1, TNS4, NDFIP1, DKKL1, FFAR2, SNTA1, BCL11A, GABRD, NAT10, RAC1, PKMYT1, CALCB, OR5K4, EIF4H, HERC4, RAB1A
Column: pone.0200003.s006.txt--Unnamed_445

Genes (364): ARFGEF2, RIPK3, TCN2, NFATC4, RIOX2, GPR39, OSBPL8, ARF4, DLL3, LPCAT4, GNPDA2, BATF, CPAP, CFC1, APOBEC3B, TFF3, PNPO, AXIN1, EHMT1, ATG4D, PPARGC1A, SAMD8, NFKBIA, IRAK2, AKR1B10, TRIB3, HID1, SCYL1, HCLS1, SGSM2, OPN5, HCAR2, KAT2B, NCK1, MICAL1, DCLK3, DNM2, BCL6, SPTBN4, ULBP2, HDAC2, WFDC1, KCNJ14, SYT7, KCNJ8, LAMTOR2, PKD1, RAC1, SPDEF, APOA1, HYAL3, SPTBN5, LIF, TNFRSF10D, OR6B2, SERINC5, HAND2, GALNT14, SOX4, CXCL8, ARHGAP32, B3GNT5, NOCT, AMBP, TNR, SLC25A35, GADD45GIP1, PLD2, SLC38A9, PTPN14, WDR75, NPAS4, BTBD18, SPI1, ILF3, NDUFB5, GRIA4, C5, NFAM1, TTC19, TYRO3, QKI, RIC8A, INPP5B, STIMATE, OR8K1, SPAST, CACNG4, XIAP, SLC6A4, PSMD7, CPNE1, GLIS1, GOSR2, SIM1, HTR2B, MYO18A, SERPINB8, FEZF1, BIRC3, RNF5, RET, GTF2A2, BMP4, UBC, BAG5, GUK1, GPLD1, FMOD, VAMP8, STRADA, RAG1, WASL, SOCS3, CENPN, DDR1, ANXA1, CHRAC1, BCL2L1, KLHDC7A, MBD5, ZFYVE26, UBASH3B, RGS9, PPEF1, MGLL, CORO1C, RPS3, DSC3, GOT2, GRIA1, IQGAP3, KDR, TMEM178A, OR52W1, DRAXIN, FOXI3, ATP13A5, IL13, NOTCH3, CCNF, PRPF18, CDK1, CHKA, NLGN4Y, LRRC19, SLC33A1, TPCN1, PRKCE, IRX1, MMP19, DNAAF19, HTRA1, NEIL1, GCAT, GSTO1, NRXN2, ATP5ME, MYO1G, NPPC, ULK1, OR2S2, NEFH, RAB11FIP1, GH2, RAB11FIP3, SCN4B, EBF1, TMEM102, PMM1, ISG20, PHACTR1, SMAD3, CAMK2G, KCNH2, CHEK2, RNGTT, LIFR, CLASP1, PSRC1, GLI3, ARHGAP20, RNF111, CALM3, ZACN, NPHP1, COPE, STAR, OR8D2, PON1, PIGX, PELI1, ROS1, CD276, EXOC3L2, RELA, PTPRD, UPP1, CHRNA10, PSME3, CORO1B, TIMP2, SLC11A1, IDO1, RNF113B, OMG, GRIA3, HLA-A, APOB, CNTNAP3, CRHR2, MCUB, ATCAY, RPSA, VTI1B, OVOL2, CDC26, HMG20B, CPNE5, ADAMTS1, PPFIA3, PPEF2, PLCE1, ACE2, PAX8, MYADM, GAS6, GAB1, KCNF1, DYRK1B, REN, MOCS3, RARA, CYP4A11, SFTPB, GRHL1, PYDC1, MEFV, SLC7A7, CEP41, SLC27A5, MAP4, RNF2, CRIM1, MUC19, PPP2R3A, VAMP7, EDN1, GATA6, FRS2, FBN1, LPAR3, ADRB2, ERP44, BASP1, MAPK7, CXADR, TRPA1, TRPM2, CYP2C19, KIF3B, SRF, LRRTM3, SRC, HERC5, CD6, TRIM74, VAPB, MPL, SORL1, ADCYAP1, INTS1, IRF7, APC, H4C3, VAMP4, RAB13, OR3A3, PRKD1, USP44, LIMD1, WHAMM, CNIH3, IFT122, SLC38A10, DEAF1, MAPK9, APAF1, SOX11, MNT, IKBKG, VAX2, SERPINF1, NEXN, PCLAF, SREBF2, KCND2, ERO1A, BTG1, RB1, LBP, H2BC1, RPA2, UPF3B, PDE3B, TMSB15B, SCUBE1, CDX1, CP, PKD2L1, PDZK1, KIF2B, ALDH18A1, SATB2, NCOA1, TMEM203, HSPH1, EHD1, STAT5B, IFNA10, LATS1, RPL22, ADORA2B, ERH, SMYD3, SLC2A8, GHSR, OAS1, WAS, C2CD3, ABHD1, DAB2IP, JUP, TLR3, NCBP2, ARTN, SLC2A7, LEPROT, FLRT2, RPS20, CNR1, SPRR1A, PSMG1, SLC25A18, SMARCD1, GABRQ, NARS1, ONECUT3, NHERF1, FAM13A, ZC3H12A, TLN2, GDF9, PHETA2, EMP2, EXOC8, SNX33, GRN, PROCR, FBXW7, SLC17A8, NR1D1, LEMD2, PTPRA
Column: pone.0200003.s006.txt--Unnamed_446

Genes (364): EDF1, FGFR2, GTPBP1, VAPA, GLP2R, CEACAM1, GNB1, OAS2, NASP, CDKN1B, NPM2, CHRNA5, TXNRD2, EPB41L5, BMP4, JAG1, SPTB, TNFSF11, HP, CYLD, CLTB, PCM1, BMP2, UBA52, PGLYRP1, SNRPF, GDF6, PDGFB, BMP7, SMARCE1, FBN1, ALX1, OR2M5, AP1AR, HPS6, AKAP6, DLC1, SLC7A6, CEP162, TNFRSF21, AIF1, PFN1, UST, ITGB1, B4GALT6, ISL2, ADRB2, KANSL3, PKNOX1, CHMP4C, HMG20B, TRIM9, CAPRIN2, CUL9, PAK2, ZFPM1, ERBB2, CCND2, FANCF, MANEAL, CLEC1B, BATF, LATS1, NECTIN2, KLC2, GNA15, RAPGEF6, BBS1, NUP205, NRXN3, MYH11, LIPG, APOA1, FOXO1, PEF1, TENM1, AXIN2, HACD1, MRPS9, TNFRSF18, MYLK2, RAPGEF3, HK2, IPO8, SSTR1, CCNK, CHMP2B, GPAM, SEMA5A, ROMO1, PAFAH1B1, LRP5, PPARGC1A, MICAL3, PDCD6IP, ULBP1, PPP2R5C, C2CD5, CEP112, CNOT3, ARRB1, SYT4, OR4K13, SNX15, CXCR4, NUMA1, SIPA1, EGF, SLC28A1, ITIH2, RNF138, TERF2, CACNG4, CBLN4, TGFB3, RDH10, CFAP221, HOXC6, CPLX2, E2F5, AGAP3, USP2, TCEAL1, TFIP11, RPS6KA5, ATP23, CACNA1I, HDAC7, FOXC1, MMP11, OFD1, CLEC2D, FLNA, PXN, B9D1, SLC15A4, GRIN3B, SOX9, SPATA32, CD36, PSMB9, SPTBN2, BAG3, GTSE1, NQO1, KCNAB2, FTL, RBP4, ADAMTS12, AKR1B1, CCL3L3, ALAS2, APOBR, FLT1, IFITM1, SERPINB10, CPNE5, ELAVL2, MAP3K7, EIF2B3, IL17F, DEFB124, MLXIPL, FUT5, SRGAP1, CYP8B1, ONECUT1, MTAP, HSPA2, ESR2, UGT1A10, BMI1, EP300, HSPA5, GALNTL5, AP3S1, HOMER2, ARF6, CCR7, ERCC3, DNAI2, IL6, GRK4, CHD2, IL2, MACIR, BCAS3, BAD, IL33, AREG, HMGB2, JAK3, INSL3, FUZ, CACTIN, NEK9, KRT86, AURKA, RNF19B, BTC, ACSM1, VAMP3, PML, THOC3, PEX13, USP17L2, NTRK3, SOCS1, LTF, RPGRIP1, BBC3, PSMD9, FIGNL2, SCNN1A, INO80, GDF11, SLC22A14, DLX1, B3GALT5, TYR, OR10K2, TOM1L1, DNAAF6, WNT2B, OSR2, DENND5B, ITGB2, DUSP14, ADIPOQ, TACR3, DDX1, TPD52L1, SPCS2, CACNA2D2, CA9, PRKAA2, BRMS1L, GPSM2, CAV1, STEAP2, FZD5, NELL1, CCL2, TAF10, IGLL5, TRIP10, CCL23, BRSK2, PLCB3, GFRA3, LSM3, GK2, MCTS1, PRPF19, LSM1, VAMP8, VPS35, UBB, BHLHE22, DKK1, RAB38, MSX1, CLDN18, NDUFAF2, KCNB1, GUCY2D, TRIM11, SLF1, CD40, TRIM72, RHOA, PPARG, IMPACT, IFNW1, CISD2, OR52K1, PSAPL1, ACSS1, SNED1, TRIM15, ARSJ, KLHL6, ETV4, CA5A, KCNV2, PUM2, HBD, PRTFDC1, GRK5, TOMM34, NOTCH3, RHOU, LMAN1, MEF2C, ETFB, TBPL1, SLITRK5, ADGB, ARNT, CLDN4, TAF5, CCDC13, TEK, PHKG1, SUPT5H, AGT, KCNJ4, ACE, AIFM1, DRC3, IL17RA, IGFBP3, CPSF3, ARG1, BTN2A2, TAF6, SIPA1L1, SFRP1, CTSS, ATP2B2, GHR, SNRPC, MAP3K20, UTS2, OR5M9, SLC1A1, CDO1, STAT3, ANO5, KLHL21, ANKH, LONP2, DMXL2, IMPA1, CDC42EP2, KLHL10, M6PR, GPR65, INPP4A, SOS1, FSCN1, BMP15, IFT172, TSPAN17, SLU7, MELK, CXADR, HOOK3, TIMP4, RPL5, NFYA, AICDA, VEGFA, RECQL, PRLR, USP42, NR4A3, NDUFA10, SMARCA5, GEM, TAF6L, IDUA, PINK1, PSMF1
Column: pone.0200003.s006.txt--Unnamed_447

Genes (366): SRPRB, GRIK5, DCBLD2, NCBP1, OGT, BCL2L1, KCTD8, LIPA, A2M, GRIN1, HES3, IFT54, DUSP4, GREM2, MTO1, ITCH, APOL1, DERL3, NRCAM, ENPEP, ERAL1, TUBB3, EIF2AK2, HMGCLL1, RAP1A, SELE, AZU1, ARL13B, E2F8, PRRX1, ATG2B, ERH, PPT1, TRH, FAT4, JUNB, CXCL12, PAK2, B3GALT2, TRAF5, POU5F1, PLA2G6, PPP2R3C, GPM6A, CD93, WEE2, GHSR, CDC25B, USP25, CSNK2A1, XBP1, ESAM, CTSV, TBXT, NRL, NDRG4, ODAD2, RAB29, KLB, TBCK, SLC8B1, PSMC5, ROS1, PTGER3, CLASP1, SYTL4, PGAM4, SLAMF1, USP37, TOP2A, CDKN1B, CPA2, HMGB1, OR6C6, CCNA2, ZFP36L2, APOA4, PCM1, SMC1A, OR4K5, HSPE1, SMG1, ASF1B, MMP3, ENPP4, TRPC4AP, AAAS, BST2, FKBP1B, IGFBP5, TLR4, MAD2L1, SIRT1, SERPINE1, ATP5F1B, SLC4A9, CCL18, DLG4, CDX2, IQGAP3, CYP2E1, CRH, DOCK1, SMAD4, LRP8, CDK5R1, IL1R2, MSH2, PRDM7, PRKCQ, FOS, MAB21L1, APOE, CREB1, PFKP, DSG4, SCN10A, APOBEC3C, IFNA10, SEC61G, CARD11, HSPA1A, TRIM28, RPL27, DPYSL3, DNAJA3, SLITRK3, USP28, PCDH12, NTM, CSPG5, NUMB, LEP, ARK2C, COMT, DEFB119, H3-3B, ZBTB32, FCGR2B, NANOG, ADCYAP1R1, MDM2, RRP1B, NDUFS2, TIGAR, PRDM15, ANKRD6, SLC9C2, DDAH2, OR51A7, MNAT1, ATP5PD, BCL6, DNM2, IMPACT, NPM2, INTS6, APOA2, GPAM, GP1BB, PTK6, OR52I1, PHKG2, PSMD7, IGBP1, GRIP1, CDH3, REEP4, PITX2, PALLD, BACE1, CAMP, PML, RAD23B, RHOA, PAG1, AGT, PHF8, IRX3, NPAS2, PIK3R1, PANK2, GGT5, NFYB, OAS3, EGLN2, SFRP1, GOPC, CASP5, TAC1, PSMD9, H4C2, DNAJB2, INPP5B, PDCD1LG2, SEPHS1, C1QBP, HSP90AB1, KLHL17, CLCNKA, THRB, CEP63, INSR, LIF, KLRC4-KLRK1, CRYBA4, SPRR2A, GPR27, RHBDL1, IGF1, RBM28, LRAT, PLCD1, KIF24, NUDT21, CD40LG, ZNF335, AFMID, ZC3HAV1, PTGES2, PDGFRB, TPGS2, SDC4, NKX2-5, SIN3A, BCL2, PPP3CA, SNCA, USP45, VEGFD, RUVBL2, OR9G1, PRKCB, BAX, PIGW, BCKDHB, SPHK1, RYK, RAB8A, MAPKAPK3, MT1G, CUEDC2, HEXA, FGF18, TRIM13, TNFSF8, CCL23, SMAD3, NDEL1, PCDHA5, SUFU, HLA-DQA1, GBP3, RGS13, MANEA, CPT1B, DNLZ, FLCN, FZD7, SLC45A2, LAPTM5, IRAK2, RSL24D1, C2CD4C, CX3CL1, CASK, LSM5, KCNJ2, NAA11, KLHL9, PSMD12, HAGH, LECT2, PPP1CC, NEK11, PKD2, IL1RAPL1, AGR2, NRXN1, TRIM59, PTRH1, SNTB1, OR4C45, ACACA, TXN, RAB3B, SLC1A1, RAB1A, GTF2H1, GPR176, MMGT1, UBA52, C1QTNF1, GET1, ILK, MAP3K15, SSC5D, ROM1, HELT, AFTPH, CLDN12, PLEKHM2, SLC15A1, TSC2, TFDP2, TOP1MT, P4HA2, YWHAE, ARHGAP44, NUP50, ZNF830, IL9R, CHMP3, DHFR, TSEN34, PROX1, GCH1, ANKZF1, MALL, POU2F2, UPP2, UMPS, TRPC6, FGF19, RS1, TSKU, GUCA1C, MMD, AP3S2, GPR52, MYO6, PHKA2, UTP11, SYT16, ANO1, TMED9, LRRC4, MAP3K12, MUL1, TRPC3, NCOA6, BPNT1, CACNG7, CC2D1A, SLC26A8, FGD1, EVL, FEZF2, PUM2, ATP2B2, POLE3, PLEKHG4B, HDAC1, SBF1, CSK, ROBO2, SMAD6, TICAM1, ERN2, RGCC, OR1M1, ITPR1, NABP1, SFXN2, CSNK1D, H4C16
Column: pone.0200003.s006.txt--Unnamed_448

Genes (366): BLOC1S6, TBC1D12, GDI1, HAS1, IRX3, SPDL1, SMAD1, C3, TAS2R5, CLCN6, AKAP12, MOBP, RAB3A, NEUROD1, FOXP3, NDUFB10, IFNB1, PDE6G, RBFOX2, FOLR1, XRN2, CCL8, HARS2, RDH12, BMF, FERMT3, CAMK2B, NECTIN2, ESYT2, ODF4, CACNB1, P2RX7, OGT, JPH2, ITCH, OAS3, FOXC1, PIK3R6, COG5, SLC25A22, ITGA4, SEMA3E, ATG13, HES1, GTF2E2, AXIN2, NTMT1, ARRB1, CBR4, RAB27A, OR10G7, B9D1, BCL11B, CFDP1, ADH7, DLX5, PLXND1, CENPE, PLCB1, KRT16, GATA4, PRKCG, CCL5, LLGL1, OR5AK2, TMOD3, FERD3L, COLEC12, TUBA3E, TNFSF13, PTGER4, EPS8L1, NPAS1, FSHB, TRDN, ZMYM5, CCL20, CYP4F8, IFIT1B, CRTC2, GALNT12, SLC1A4, PCM1, A2M, KIF5B, CR1, GABBR1, HAPLN3, MGST2, CHI3L1, TNFSF15, HNRNPH1, MRPL53, SGCB, H6PD, PITX2, SPATA31A5, SLAMF1, FAF2, OR9G1, WNT3A, DDIT3, MED14, PARD6A, CHTOP, VAX1, CATIP, CEP85L, ECE2, KLHL34, MAP1B, IKBKB, TFIP11, CREM, NEDD4, DNAH5, NEK6, PTCH1, SLITRK6, RGS2, IL33R, LSM6, ELFN1, ZNF134, BIRC5, SLC25A21, INTS3, SPTAN1, SLC25A37, GJA3, COL11A1, MTNR1A, TAB3, BOK, SMAD9, STK4, PLCG2, TRIB1, INSIG1, MCM5, CREBBP, UBR4, SLC16A3, KAT2A, UBA5, CPE, ATP6V1H, ITGA3, ELK1, MEF2C, HDAC2, SMURF1, PCLAF, FGF23, HTR2C, PKDREJ, SPR, SOHLH2, TK1, PKLR, HOXB7, FGF8, VAV1, PRKCI, EME1, SOX9, CSK, FGFR2, RBM6, OR51D1, EIF2AK1, PRRX1, SRGN, RUNX3, SQSTM1, SHPRH, AIF1, HIRA, BMP3, STAG1, DGKZ, PICALM, TMOD1, METTL3, SPPL2B, AURKB, GUCA1B, KCNIP3, CARMIL2, ACVR2B, ANGPT1, OVGP1, MRGPRX2, PIP5K1C, ADM, RDH11, NFIC, ITIH5, EQTN, GUCY1A1, MAFA, ATP6V0D1, LEP, BCAR1, GATA6, LRRTM3, DNAH10, RPS15A, PROS1, MTCL1, CCKAR, NTNG2, PAFAH1B3, TRPV1, RP2, AOC3, RBCK1, EIF2S1, YES1, POMC, LEPR, DUSP12, SLC17A7, APOL1, PTH1R, MSX1, XPO1, RAD9B, ACKR3, CAB39, PPM1F, SLC25A33, H1-8, GNAS, POLR3E, CTNNB1, ATP12A, FSTL3, WNT3, TPD52L1, GPRC5A, GPC1, HSPB1, TCHP, DEFB130A, HIPK2, STAT5B, PRAMEF25, SCRIB, RACK1, ORAI3, MAPK8, PRKAA2, AMH, RFX3, RAC3, RPS3, PPAT, LINGO2, RAB21, CDKL3, SPOCK1, CACNG3, GOPC, APOA5, OTOGL, RGS20, DKC1, ARRB2, DLL3, PDGFRA, KLHL27, FLNA, CHEK2, TRIM38, PTEN, IRF3, TRAF6, OR1A2, PARN, ANXA6, G2E3, BMAL1, LHX5, GRIN3A, HMGCR, PDCD10, WTIP, UBQLN1, FGA, PRF1, PALLD, RBBP4, AK1, HERPUD1, ANO6, ZKSCAN1, MRPS22, EFNA5, TFPT, ALG2, DEFA3, SNX10, NLRP2B, SGK2, DYRK2, ADAM15, GRIA4, REPS2, MDH1, USP29, HABP4, PDPN, MGAT4A, CCL19, CEP41, GPR15LG, CEP290, EDN2, SLC25A20, SFRP2, TSC1, TTC21B, ATP2B1, TPP1, DOC2A, PCNA, OPN3, BCR, IL2, SLC6A4, ADGRB1, EPHB3, NPHP1, HNF4A, TENM4, GABRQ, GRIA2, CCNF, TINAG, GALNT11, DMXL2, OBSL1, PIK3AP1, PDE6D, P2RX5, LIMK2, RIMS1, CSN3, VCL, CTPS2, MICAL1, CCNH, SERPINB13, SSH1, CALM3, MVP, MTNR1B, SYT2, ATF3, PLA2G3, DGKD, LYPLA1, CALM2, SERP1, NUFIP2
Column: pone.0200003.s006.txt--Unnamed_449

Paper: PMC6049916 (part 100 of 145)
